Gene lists read by software from the paper's tables and supplementary files (Rummagene). Names were converted to human gene symbols, whatever the organism studied; row order is not kept.

Genes (6): KRAS LZTR1 NRAS PTPN11 RAF1 SOS1
Column: pharmaceutics-15-00683.nxml--Unnamed_0
Caption: evaluate the influence of the component ratio of the TA-NS on the colloidal properties. **Table 1**  Composition and colloidal parameters of triamcinolone acetonide nanosuspensions (TA-NS) and self-dispersible triamcinolone acetonide nanocrystals (TA-NC) obtained by bead milling and spray-drying, respectivelyTA-NSNS1NS2NS3NS4NS5NS6

Paper: PMC9962019
